Source: Rummagene, which extracts columns of genes from supplementary tables. Genes are given as human symbols even where the study used another organism, and not in the table's order.

Genes (7): BDNF CHRM2 COMT DRD2 DRD4 OPRM1 SLC6A3
Column: tp201423a.nxml--Gene
Caption: method,58,59 5 of the 16 SNP × time(baseline−post) × group(MBCT−control) analyses were significant (see **Table 3**)  Unstandardized effect sizes (s.e.) of the group × time × SNP interaction and their P-valuesBDNFCOMTCHRM2DRD2DRD4OPRM1SLC6A3

Paper: PMC4012287
